Paper: PMC8708607
Source: Rummagene, which extracts columns of genes from supplementary tables. Genes are given as human symbols even where the study used another organism, and not in the table's order.

Column: toxins-13-00848.nxml--Biomarker
Caption: were studied. The investigators singled out KIM-1 expression as putative marker of choice. In **Table 2**  Laboratory based assays that could be used to screen for renal tubular damage in affected populationsNGALKIM-1NAGCystatin CL-FABPβ2-MGTIMP-1clusterinosteopontin
Genes (6): SPP1, CLU, TIMP1, LCN2, HAVCR1, FABP1
